Paper: PMC3939479
Gene lists read by software from the paper's tables and supplementary files (Rummagene). Names were converted to human gene symbols, whatever the organism studied; row order is not kept.

Column: viruses-06-00709.nxml--Cellular_Marker
Genes (6): CCR5, IL2RB, FAS, CD4, CXCR4, CCR7
